Source: Rummagene, which extracts columns of genes from supplementary tables. Genes are given as human symbols even where the study used another organism, and not in the table's order.

Genes (7): CHD7, FGF8, FGFR1, GNRHR, KISS1R, PROK2, PROKR2
Column: 41467_2025_60491_MOESM6_ESM.xlsx-Supplementary_Figure_1-Unnamed_4

Paper: PMC12229574
